Paper: PMC11091397
Gene lists read by software from the paper's tables and supplementary files (Rummagene). Names were converted to human gene symbols, whatever the organism studied; row order is not kept.

Column: fpls-15-1391900.nxml-Table_2-Involved_processes
Genes (12): STUB1, HSP90AA1, VCP, UBE3C, BTRC, DNAJB1, UBE2G1, HYOU1, PLAA, UBA1, NGLY1, UBE2G2

Column: fpls-15-1391900.nxml-Table_3-Levels
Genes (23): NFYB, U2AF1, LARS1, KCNH2, EIF6, LSG1, MAK16, MNAT1, LTV1, XRCC6, YARS1, ATM, NARS1, EIF2S1, HSPA1A, ZNFX1, NEMF, PAN2, VARS1, POLE, MCM7, AARS1, EEF1B2
